Paper: PMC9822106 (part 154 of 178)
Source: Rummagene, which extracts columns of genes from supplementary tables. Genes are given as human symbols even where the study used another organism, and not in the table's order.

Column: pcbi.1010761.s009.xlsx-Fib_GEMs-V2399
Genes (18): TTC31, SLF1, KIAA1328, TNS2, ATG7, PLCB1, CBFA2T3, ARHGAP27, CDK13, TGFBI, CCL11, AREL1, LIMS2, SERINC5, USE1, TMEM255B, ARL5B, CATSPER2

Column: pcbi.1010761.s009.xlsx-Fib_GEMs-V2400
Genes (17): STAM, GTF2IRD2, DNAAF9, SCG5, JMJD6, SLFN12, CHCHD6, RAMP1, EPM2AIP1, CPEB4, ZNF654, ISG20L2, PATL2, ASAH1, PTAFR, CXCL3, SMCHD1

Column: pcbi.1010761.s009.xlsx-Fib_GEMs-V2401
Genes (17): INHBA, RASA4, ZNF212, RBMXL1, CLCN7, TPPP3, OSBPL10, RARRES2, BRD1, SC5D, ZNF516, ZNF844, SYMPK, KIAA1328, TCAF2, ZNF335, TTC38

Column: pcbi.1010761.s009.xlsx-Fib_GEMs-V2402
Genes (16): CREBZF, ITCH, OCLN, NEFL, GPRC5A, CCDC57, SOCS7, BOD1L1, ANKRD36, COG8, MXD1, SDR39U1, ASB8, DHX58, CBFA2T2, CTBP2

Column: pcbi.1010761.s009.xlsx-Fib_GEMs-V2403
Genes (19): RHOQ, CWF19L2, MARK2, SLC10A7, SPON2, NLRC5, MAP3K5, STC2, CCDC126, FHOD1, GPALPP1, SMAD1, SDR39U1, ZNF500, FBXO38, NCKAP5L, TMEM88, EREG, LYPD3

Column: pcbi.1010761.s009.xlsx-Fib_GEMs-V2404
Genes (16): C9orf72, SUPT6H, ZNF317, GNS, PDS5B, PXYLP1, AGER, ZNF738, TNRC6C, GLMN, ECM2, ZNF217, SETD4, APLN, SIPA1L1, NLRX1

Column: pcbi.1010761.s009.xlsx-Fib_GEMs-V2405
Genes (17): BEX5, KIR2DL4, MTMR11, HERC6, KCNE4, TTYH3, ZHX3, KANSL3, DTX3, PMAIP1, ZBED6, AGR2, HCFC1, RPS6KA5, KRT15, NBPF9, PRDM1

Column: pcbi.1010761.s009.xlsx-Fib_GEMs-V2406
Genes (17): CARNMT1, FBXO31, TEPSIN, TASOR2, WARS1, NATD1, TXNIP, RNF4, PACS1, RNF138, DCAF8, ZNF880, SYNPO, ZNF296, XPO6, SLC38A7, CCNG2

Column: pcbi.1010761.s009.xlsx-Fib_GEMs-V2407
Genes (16): CCL8, CCNL2, IGFBP7, SLC39A9, SEC24B, AGO1, PPFIBP1, CCL11, STARD9, NUDT7, NAPB, CEBPA, DDI2, TMEM260, CALML3, CLK2

Column: pcbi.1010761.s009.xlsx-Fib_GEMs-V2408
Genes (14): SERPINB8, SAMTOR, REXO1, IFI30, C3orf38, ATP6V0A1, OGFRL1, CCL8, SDE2, RNF41, DNAJC27, IL23A, JAK3, DAPL1

Column: pcbi.1010761.s009.xlsx-Fib_GEMs-V2409
Genes (17): PECAM1, ZNF7, HOXD8, SMAD7, NPIPA1, IRGQ, ARHGEF2, DTX3L, CCL7, MBOAT7, FAM221A, PRKACA, NAP1L5, NRP2, AP1S2, COL7A1, STXBP3

Column: pcbi.1010761.s009.xlsx-Fib_GEMs-V2410
Genes (16): CAPG, KIAA0232, LENG1, RABL2A, CTSO, TRIM13, NFX1, DIAPH2, LATS1, RNASEK, ACSF3, JAM2, DENND6B, ZBTB2, ZNF33A, NPIPB5

Column: pcbi.1010761.s009.xlsx-Fib_GEMs-V2411
Genes (17): PRELP, DNAJC10, TTC32, SEC16A, NAB1, LIMA1, PHF12, MAVS, ZNF736, VPS54, STAT5B, RAB3GAP2, IDO1, ZNF692, RNF4, CLEC2D, SGIP1

Column: pcbi.1010761.s009.xlsx-Fib_GEMs-V2412
Genes (15): TBC1D5, CXXC5, CDKN1C, UNC119, ZC3H6, RC3H1, CD9, NME8, KAT2B, VWA1, DUSP6, MAML1, TRAF5, ASNSD1, RPP21

Column: pcbi.1010761.s009.xlsx-Fib_GEMs-V2413
Genes (16): ZNF875, IRAK4, PDLIM4, TRAPPC8, PIK3C2A, KIDINS220, IDNK, HIPK3, GADD45B, LRIG2, CLIP4, NRF1, S100A8, ZNF282, SLC35E2B, POLG

Column: pcbi.1010761.s009.xlsx-Fib_GEMs-V2414
Genes (17): TAB2, VPS13D, ARHGAP12, IGSF22, NRP2, PHF2, DIP2A, ZNF248, C19orf38, FBXO33, ZNF582, LY6G5C, AFF1, CHIC1, TCF20, COXFA4L3, CEP170

Column: pcbi.1010761.s009.xlsx-Fib_GEMs-V2415
Genes (18): SMARCA2, NUSAP1, ARMC7, FAM199X, SBNO2, ZDHHC1, STAT4, SETD1A, WDR82, MBD2, HCAR2, SYMPK, TMEM209, GPALPP1, GCNT1, MIOS, MTUS1, GPR15LG

Column: pcbi.1010761.s009.xlsx-Fib_GEMs-V2416
Genes (18): GDAP2, LRRC37B, RNF19B, MEF2D, CA13, ARSG, ZFYVE16, TTLL3, STAMBPL1, FNDC3A, CBX4, KDM1B, ZNF426, TLR7, VPS53, CALCOCO1, ATXN7L1, MPP1

Column: pcbi.1010761.s009.xlsx-Fib_GEMs-V2417
Genes (16): UBE4A, IGFBP2, CD68, HACD4, HDAC4, SLC2A11, ZBTB14, YBEY, CAAP1, NF1, CEACAM1, PHTF1, VEZF1, GNAO1, RBBP5, HEXIM1

Column: pcbi.1010761.s009.xlsx-Fib_GEMs-V2418
Genes (17): BICD1, COL15A1, BORCS5, KLHL20, PCDH12, PGD, HACD4, IGHMBP2, ZNF669, ZNF808, CDK5R1, ZCCHC18, STK38L, EP400, SRGAP2C, GK5, CDK5RAP1

Column: pcbi.1010761.s009.xlsx-Fib_GEMs-V2419
Genes (18): CIITA, XPO4, AP5B1, NCBP3, PHC3, JUNB, MINDY2, JUP, B3GNT5, ZNF304, MADD, RFX1, MAPKAPK2, CATSPERG, WDR89, IRF2BPL, LRRC28, OTUD7B

Column: pcbi.1010761.s009.xlsx-Fib_GEMs-V2420
Genes (18): RBM10, PIGB, ITPK1, HEY1, ATP7A, AKTIP, ORAI2, GTF2B, MINDY1, ZNF302, OSGIN2, KRT19, ID3, SPATA33, DUSP6, VCPKMT, INTS1, SETDB1

Column: pcbi.1010761.s009.xlsx-Fib_GEMs-V2421
Genes (17): HSPA1B, SLCO4A1, TMEM63A, ZC3H18, IL36RN, CHERP, XKR8, BRPF3, TOGARAM2, SIGLEC10, ZNF548, RASSF6, DUSP22, LMBR1L, IVL, CDC20, RAD9A

Column: pcbi.1010761.s009.xlsx-Fib_GEMs-V2422
Genes (18): MPRIP, KLF16, DHRS3, MYSM1, NOTCH1, ADNP2, YTHDC2, COX18, KDM6A, TMEM170A, VIPR2, SH3TC1, ARSD, FAR2, RPGR, DHX37, HGSNAT, ZC3H8

Column: pcbi.1010761.s009.xlsx-Fib_GEMs-V2423
Genes (17): TET2, RXRB, IKZF2, SERPINB8, RC3H2, ARID4A, DMXL1, CHD8, SLC7A7, LILRB3, FLCN, ZFP30, LRRC15, ATP6V1B2, TMEM245, ING1, CTCF

Column: pcbi.1010761.s009.xlsx-Fib_GEMs-V2424
Genes (18): PHLDA1, MACIR, SMC1A, SMG7, ARRB1, RERE, MUC1, ZDHHC1, LPGAT1, TYMP, RHOU, FBXL20, SRRT, APBB1, PUM2, LPIN2, NEK7, NOMO1

Column: pcbi.1010761.s009.xlsx-Fib_GEMs-V2425
Genes (16): PIEZO1, ZNF222, IRAK1, NEO1, PAQR6, TANGO2, BKGD, TUBGCP2, SHROOM4, AQR, EIF4E3, LRRC14, PHKG2, TGFBR3, TXNRD1, COL18A1

Column: pcbi.1010761.s009.xlsx-Fib_GEMs-V2426
Genes (16): SCAF4, TYK2, ALG13, NPRL3, HIP1R, ZNF407, CD93, TCF7L2, USF3, TMEM192, DENND11, FHIT, ARHGAP24, H4C3, MIDEAS, TMEM127

Column: pcbi.1010761.s009.xlsx-Fib_GEMs-V2427
Genes (16): IREB2, ULK1, DNAAF9, H6PD, CEBPB, ASXL1, PAXIP1, CCL11, PLB1, MLLT6, NR2F2, ZSWIM6, NISCH, RXRB, KLF9, DST

Column: pcbi.1010761.s009.xlsx-Fib_GEMs-V2428
Genes (17): NFKB1, RGP1, IRAG1, MYD88, SORT1, TSLIG2, SMAD4, GPD2, VPS54, PRRT3, PSCA, KLHL28, MCOLN1, RMND5A, ZNF385A, UBE2C, CD81

Column: pcbi.1010761.s009.xlsx-Fib_GEMs-V2429
Genes (15): ANKS3, GATA3, ASF1A, ZNF669, MARCKS, GGA2, TNFAIP3, CHD7, KLHL17, SLC35E3, DAPK2, CEP85L, MKNK1, PRKCA, NUDT16

Column: pcbi.1010761.s009.xlsx-Fib_GEMs-V2430
Genes (17): APOL3, GJA1, BCL11A, SH2D2A, KIFC2, LGALS3, USP11, TMEM204, MYD88, GGA3, VNN1, MTHFSD, GXYLT1, SEMA3C, ABRAXAS1, HUWE1, TXNRD1

Column: pcbi.1010761.s009.xlsx-Fib_GEMs-V2431
Genes (19): F8A1, CTSL, TNS2, ZFAND2A, PCIF1, ZBTB40, TMEM41B, CDADC1, H4C8, POLH, H2AC25, PTGS1, APPL1, KAT6B, MAN2B1, ATP7A, PCED1A, CSKMT, NUP50

Column: pcbi.1010761.s009.xlsx-Fib_GEMs-V2432
Genes (18): STXBP5, FAM219B, ITPK1, NEDD9, ZNF302, ZNF592, OSGIN2, APBB3, CAPS, ABHD17A, ZCCHC7, EHMT1, DOK3, TAF1C, TLNRD1, SRRT, EDEM1, STMN3

Column: pcbi.1010761.s009.xlsx-Fib_GEMs-V2433
Genes (15): RRM2B, IL1A, ZYG11B, MAP4K2, STK24, ARSA, ZNF740, TSPAN5, SLC38A9, ZBTB4, FLT1, FOXK1, AHNAK2, FAR2, DHX40

Column: pcbi.1010761.s009.xlsx-Fib_GEMs-V2434
Genes (17): FMO4, S100A13, DDX60L, RFX2, AGO3, ZMYM6, FANCB, PRPF39, ABCD4, PPM1N, PNPLA6, ABHD5, UVRAG, ZBED6, ITIH5, ENPP2, CACUL1

Column: pcbi.1010761.s009.xlsx-Fib_GEMs-V2435
Genes (18): ACSF3, COG3, CTDSPL2, ZNF148, ATF1, DUSP16, KICS2, ZNF33A, TAFA2, ABL2, RDH13, ITCH, RAB33A, IRAK1, ACSL1, WDR6, GPD1L, ID3

Column: pcbi.1010761.s009.xlsx-Fib_GEMs-V2436
Genes (17): LRRC32, S100A9, XYLT2, CYB5D2, ZZEF1, MSL2, RGS2, ZNF775, TMEM167B, MAST4, CCNA2, USP6, SUSD1, GCNT4, MOAP1, PTAR1, SEC24B

Column: pcbi.1010761.s009.xlsx-Fib_GEMs-V2437
Genes (16): SYNE1, MTERF1, IVL, SF3B3, FES, MYCL, PBX3, PLPP3, NOL10, MDM2, PNPLA6, PRKAG2, DPY19L3, MMP10, RBL1, FRYL

Column: pcbi.1010761.s009.xlsx-Fib_GEMs-V2438
Genes (16): GTF2IRD2B, WDR6, MTMR11, VPS54, RPS3A, LATS1, MYC, MCPH1, GAPVD1, UBXN2A, CD300E, CARF, CCDC144A, NECTIN4, FAM228B, BMI1

Column: pcbi.1010761.s009.xlsx-Fib_GEMs-V2439
Genes (15): USF3, MARCKS, GPRIN3, ZNF587, SF3B3, ZKSCAN1, ITPRIP, LYPLAL1, G2E3, DENND4A, KCNE1, TMED8, TBX1, NOL12, JAZF1

Column: pcbi.1010761.s009.xlsx-Fib_GEMs-V2440
Genes (19): TAPBPL, SFRP4, RALGAPA2, PPP1R21, PPWD1, UBXN2A, FAM117A, CDKN2A, VPS9D1, FRMD4A, VPS50, SHISA2, ITGA9, RHOB, ASRGL1, CDK11B, TK2, EPC2, CCSAP

Column: pcbi.1010761.s009.xlsx-Fib_GEMs-V2441
Genes (18): ENGASE, WDR6, GKAP1, VPS13A, CD70, RUBCNL, ZC3H7A, VPS13D, HCFC2, TRIM23, LRRC27, EDN2, AMDHD2, EXOC8, SERAC1, MKLN1, PCLAF, IDE

Column: pcbi.1010761.s009.xlsx-Fib_GEMs-V2442
Genes (17): DDX19A, ATP2B1, TCEANC2, RAB5B, POLR3E, RDH13, BLTP1, PITPNC1, APOD, PPP3R1, DENND3, C1R, TSPAN4, PLCG1, ARHGEF6, LILRB3, ZNF266

Column: pcbi.1010761.s009.xlsx-Fib_GEMs-V2443
Genes (17): VPS11, RALGAPB, ZNF654, GNA15, CREB1, ZNG1E, METAP1D, IL1B, YBX3, GABPA, RPRD2, GNS, PLEKHA1, MAML2, HSPG2, KCNK5, BOD1L1

Column: pcbi.1010761.s009.xlsx-Fib_GEMs-V2444
Genes (18): RP9, SRGAP2C, CREB5, SPON2, NFAT5, RAPGEF3, MAST3, CXCL6, RC3H2, NPC2, TRIM4, PARP16, DMXL2, CRTC1, ITGB6, KIAA0232, TSPOAP1, ACTR3B

Column: pcbi.1010761.s009.xlsx-Fib_GEMs-V2445
Genes (16): CRY1, SOX4, CIPC, ZFR, VPS50, VEGFA, BNC2, ZRSR2, MATN2, HACD4, CCN2, EZH1, TCFL5, SUPV3L1, NAA16, CD68

Column: pcbi.1010761.s009.xlsx-Fib_GEMs-V2446
Genes (18): EXOG, ZDHHC18, NLRP1, KIF22, MIGA2, ARHGAP35, ARK2C, IRF9, ZNF606, MDC1, PRRT3, PYGO2, SLCO3A1, MFGE8, MTMR6, CHML, STK38L, CDK17

Column: pcbi.1010761.s009.xlsx-Fib_GEMs-V2447
Genes (16): PAXIP1, CSTA, HECA, FCAR, ZNF527, DCAF15, ALS2, KCTD7, ETV3, CAV1, ZBTB44, POLK, PHC1, ATP6V1A, ATXN2, ANKRD52

Column: pcbi.1010761.s009.xlsx-Fib_GEMs-V2448
Genes (16): COG2, FCER1G, ALDH3B1, TMED8, H2AC20, AP4E1, LMO2, THSD1, EED, ATF1, ZNF595, RHOT1, POLG, CUL3, OSCAR, PRKAR2A

Column: pcbi.1010761.s009.xlsx-Fib_GEMs-V2449
Genes (17): SH2B1, PRH1, CHST15, CEP85L, RPAP2, SPTLC2, NUP214, UBXN7, C1GALT1, FPR1, SP3, IL4R, THY1, ZNF461, HEATR3, PSMA6, DNAJC13

Column: pcbi.1010761.s009.xlsx-Fib_GEMs-V2450
Genes (18): BICC1, FEM1B, FOXJ2, PRRC2B, ZNF830, CDHR3, CYP4V2, DNAJC16, MCOLN2, STARD3, ID2, RBL1, TENT2, FOXO1, PPM1F, ZNF493, LIMA1, MATN3

Column: pcbi.1010761.s009.xlsx-Fib_GEMs-V2451
Genes (19): LACTB, LPGAT1, ZMYM6, APOE, ENTPD1, CCL28, BCL2L11, ZNF778, SF3A1, RLF, ZFP62, LMO2, KPNA5, FAM111A, ICAM1, MAP3K12, OSBPL11, ZNF582, KHDC4

Column: pcbi.1010761.s009.xlsx-Fib_GEMs-V2452
Genes (18): DGKQ, ZBED4, NATD1, HERC6, CAMK2D, RALGAPA2, ZNF773, VPS13B, GPR82, ZNF280D, ZEB2, ATF3, RFWD3, PLEKHG3, RAB3D, TCTA, AP5B1, CDK10

Column: pcbi.1010761.s009.xlsx-Fib_GEMs-V2453
Genes (18): JUP, ZNF778, USP22, PSAP, ARRDC4, METTL4, TBCD, AKAP8, MMGT1, CCNK, NPTN, FGFBP1, ATP6V1B2, BRD1, LCORL, H6PD, AKAP8L, OBI1

Column: pcbi.1010761.s009.xlsx-Fib_GEMs-V2454
Genes (18): NFX1, GM2A, COA6, MED17, OGFRL1, CEBPB, STAM2, CDKN1C, PARP10, TMEM267, NNMT, ZNF48, MAML1, PEX26, PGBD2, PMAIP1, PHKB, ZNF141

Column: pcbi.1010761.s009.xlsx-Fib_GEMs-V2455
Genes (18): CLK2, IFI6, NSUN3, RUNX2, DUSP23, TTC32, TM7SF2, CTSS, MEMO1, TUBB4B, HIC2, GXYLT1, PPP1R14B, SEC16A, SF3A2, MYSM1, DCAKD, DCLRE1C

Column: pcbi.1010761.s009.xlsx-Fib_GEMs-V2456
Genes (19): ATR, ISG20L2, DAPL1, CYP24A1, SGMS1, CHI3L1, TCEAL9, SLC23A2, ZSCAN12, NQO1, ZNF345, PLAGL1, PATL1, ADCK1, ARHGEF9, HOXD8, ZBTB33, SGTB, GZF1

Column: pcbi.1010761.s009.xlsx-Fib_GEMs-V2457
Genes (17): GPATCH1, ZIK1, SELENON, PHTF2, PRDM15, OTUD1, VPS50, ARHGAP17, NRDE2, MICU2, CEP170, NR4A2, FBXO21, PMP22, DCP2, TIA1, ANKAR

Column: pcbi.1010761.s009.xlsx-Fib_GEMs-V2458
Genes (17): ABCD4, MORN3, UBXN2B, PLCL2, SIK3, SAMD1, RAD17, LSR, KRT16, XPO7, DCP1A, LIMK1, RBBP5, MCM3, E2F5, PCNA, THAP6

Column: pcbi.1010761.s009.xlsx-Fib_GEMs-V2459
Genes (16): UHRF2, WASHC4, ZNF394, PPP1R3E, MMGT1, IKBKB, TEPSIN, ZNF780A, DNMT3A, TRAPPC10, NEO1, IRS2, RAB29, SLC8B1, MMP25, TUBD1

Column: pcbi.1010761.s009.xlsx-Fib_GEMs-V2460
Genes (17): ZHX2, MRPL38, GAK, TNNT1, DMTF1, KLHL2, MAN1A1, TRIM73, FTH1, TPP2, TMEM116, MAP2K7, CD55, FLT1, PRR14L, BRAF, PCNX4

Column: pcbi.1010761.s009.xlsx-Fib_GEMs-V2461
Genes (18): MMEL1, SOX4, NR2C2, NAALADL1, PPP6R1, CDKN2AIP, FGFR1, PABIR3, PCOLCE2, ZNF589, SNRNP48, MBOAT7, ZDHHC7, TPRN, UBR4, PAXBP1, PIK3CA, ADNP

Column: pcbi.1010761.s009.xlsx-Fib_GEMs-V2462
Genes (17): AKAP12, PPM1L, CREB1, PRKX, PRIMPOL, MKNK2, H2AX, CHST2, ZNF611, ACTB, NPLOC4, TAF8, DCAF16, GSN, ORC2, KLHL8, KLHL36

Column: pcbi.1010761.s009.xlsx-Fib_GEMs-V2463
Genes (18): PLAU, YTHDF1, AGO3, HTRA1, LRP3, RNF141, LPCAT2, TLR2, APOBEC3F, CGAS, NEO1, RRM2B, TEPSIN, ZNF677, ADA, MMP10, NCOA6, PASK

Column: pcbi.1010761.s009.xlsx-Fib_GEMs-V2464
Genes (16): UIMC1, RHOQ, WDR7, HELZ2, HMG20A, NAF1, ITPK1, MINDY2, CCDC28A, ZNF8, SERPINB2, KCTD7, TXNDC11, THAP2, TRIM8, ZNF451

Column: pcbi.1010761.s009.xlsx-Fib_GEMs-V2465
Genes (17): ZDHHC17, SNTB2, RBM45, GLMN, SERTAD2, RAB27A, NBPF11, RIN2, TNFAIP2, BRWD3, ZBTB14, KIAA0825, DENND6A, PAXIP1, GRIPAP1, MT1M, SOCS2

Column: pcbi.1010761.s009.xlsx-Fib_GEMs-V2466
Genes (17): MCPH1, ZNF100, RRAD, SF3A1, REL, FYRD1, SORD, CDH13, PARD6A, GNB5, CRTC2, TOP3B, KIAA0930, TLE1, CYSLTR2, CTTN, ITGAX

Column: pcbi.1010761.s009.xlsx-Fib_GEMs-V2467
Genes (16): DXO, ERMAP, PFKFB3, RBM41, RALGDS, PATZ1, FTL, B4GALT1, MUC1, DMXL2, ITPR1, EID2B, NAALADL1, STAT5B, SZT2, DIAPH2

Column: pcbi.1010761.s009.xlsx-Fib_GEMs-V2468
Genes (17): LRIG2, ZNF626, NBAS, CENPC, RIC1, THBS1, MLYCD, SETBP1, HBA2, IRF4, TRAPPC14, ZNF143, DIS3L2, SPINT1, MNT, ZNF638, KLF12

Column: pcbi.1010761.s009.xlsx-Fib_GEMs-V2469
Genes (18): DAB2, NAA30, SDC1, RAB8B, RIN2, SGPP1, TENT4B, ZMAT3, PTBP2, VPS39, ARHGAP17, STIM1, IL10, SERPINB4, ASTE1, HVCN1, VRK3, WDR48

Column: pcbi.1010761.s009.xlsx-Fib_GEMs-V2470
Genes (18): BTN3A1, RAB20, CTTN, TUT1, RBM14, POLG2, PARP6, BRAF, BRWD3, EGR3, SSBP3, HTRA1, AMIGO2, RUNX2, KIDINS220, MAP3K1, KCNMA1, B3GNT7

Column: pcbi.1010761.s009.xlsx-Fib_GEMs-V2471
Genes (17): LIMS2, MAPK14, PDK4, SCYL3, TRPM7, NFKB1, CEP295, SGIP1, TNFAIP3, ANXA1, TCF4, ZNF14, SP140L, CAMK2G, LAG3, RBSN, GPR65

Column: pcbi.1010761.s009.xlsx-Fib_GEMs-V2472
Genes (19): RAB27A, LIX1L, MTREX, MDK, NCKAP5L, ADAMDEC1, AKAP12, TSLIG2, VPS13C, MADD, CHST15, SMAD3, PTPRB, MYC, RNF103, TACSTD2, DMTF1, SPRR1B, HNRNPUL2

Column: pcbi.1010761.s009.xlsx-Fib_GEMs-V2473
Genes (19): YPEL2, ACCS, RAB12, PDZD8, PPP1R35, SMG6, TOX, UBXN7, KLHDC1, STK11, CDADC1, ZNF747, RIC1, SF3B3, MCTP1, OTULINL, HES4, TBC1D15, ACSF3

Column: pcbi.1010761.s009.xlsx-Fib_GEMs-V2474
Genes (19): LYRM1, NBAS, ZMAT3, URGCP, TLK1, USP38, TOM1, SYMPK, DDIT4, ARMCX3, H2BC5, ZNF589, SPHK2, MFSD8, MAN1C1, SERINC5, PHAF1, CTCF, HUWE1

Column: pcbi.1010761.s009.xlsx-Fib_GEMs-V2475
Genes (16): METAP1D, KAT6A, LAMC1, KIF1B, SENP6, VCPIP1, LMOD3, CIC, KRT17, AGK, MYD88, FBXO33, MAN2B1, TCHP, ZNF48, TYK2

Column: pcbi.1010761.s009.xlsx-Fib_GEMs-V2476
Genes (15): GRHL1, CAMKK2, CNOT10, PIGN, HMOX1, TBL1X, MYSM1, IFITM1, SLF1, PLAU, HILPDA, RASA2, ABHD10, INPP5K, MFAP4

Column: pcbi.1010761.s009.xlsx-Fib_GEMs-V2477
Genes (18): CTSS, TCF20, GPD2, ZNF776, ACYP2, FPR1, RANBP6, SEC31B, KLF5, UBN2, UBLCP1, IL36G, TGFBRAP1, MSL2, ZNF587B, NKAPD1, MAP3K5, CARNMT1

Column: pcbi.1010761.s009.xlsx-Fib_GEMs-V2478
Genes (18): P2RX7, TREM2, DNAJB1, IRAG2, NFIB, CUL2, AKNA, NEO1, SPP1, ATF2, FRAT1, GSN, MT1X, PCID2, ZNF677, ZNF562, NOL12, HSPA1B

Column: pcbi.1010761.s009.xlsx-Fib_GEMs-V2479
Genes (19): FAM193A, CFD, GLIPR2, TMTC1, RAB20, TMEM255B, DOCK5, ZNF567, KANSL1, EFR3A, TENT2, CFB, CLEC2D, CRABP1, FHL3, CNNM3, ZNF329, LTB, APOLD1

Column: pcbi.1010761.s009.xlsx-Fib_GEMs-V2480
Genes (17): PRKAR2A, ZNF571, CYBRD1, RCOR3, BHLHE40, ACTA2, ZSWIM4, PRIMPOL, PDGFRL, LAMC2, ZNF217, SRF, CXCL12, DLG4, TTC33, ZNF439, ZNF12

Column: pcbi.1010761.s009.xlsx-Fib_GEMs-V2481
Genes (16): AGFG1, ZNF865, KMT5B, FOSL2, BCL2L11, CUX1, OAS1, PPP4R3B, CDKN2AIP, SYCE1L, SLC17A5, D2HGDH, AK5, POGZ, SYNE2, TNPO3

Column: pcbi.1010761.s009.xlsx-Fib_GEMs-V2482
Genes (18): PATL1, AXL, PPTC7, NEK7, SERPINE2, DGKE, CCDC32, CCL2, B4GALT5, ADNP, CSGALNACT1, AFF1, CTHRC1, SLC25A30, MARK2, ZNF512, TYW5, N4BP3

Column: pcbi.1010761.s009.xlsx-Fib_GEMs-V2483
Genes (17): ATP6V1A, RAF1, TRIB1, RAPGEF2, BMPR2, RAB11FIP2, HSD11B1, ZNF211, NUFIP2, C1orf21, LRRC8D, POMC, TNIK, ZNF395, DUSP1, KCTD12, SCPEP1

Column: pcbi.1010761.s009.xlsx-Fib_GEMs-V2484
Genes (16): TTLL4, URI1, EXOG, RNGTT, B3GNT5, C1orf56, RAB27A, SMOC2, WDR83, APOC1, STRBP, PBXIP1, VPS13D, RCOR1, TMEM144, TOB1

Column: pcbi.1010761.s009.xlsx-Fib_GEMs-V2485
Genes (18): ZNF254, MICAL3, LPAR6, SLC8B1, WIPF2, NPEPL1, CYBRD1, SPHK1, ZNF785, TCF7L2, AOPEP, TSC2, ASCC3, DAPK1, ELF3, TASOR, ANO6, JUNB

Column: pcbi.1010761.s009.xlsx-Fib_GEMs-V2486
Genes (17): FRMD4A, PLAC9, NINJ2, ZNF419, ARHGAP27, TRPM7, SMIM8, CMTR1, AVL9, LMBR1L, SLC33A1, ZNF354B, DYNC2I1, ATG13, PIDD1, KIAA0825, SMG6

Column: pcbi.1010761.s009.xlsx-Fib_GEMs-V2487
Genes (15): KLF9, PRAM1, DNAJC5, APOC1, CCND2, VPS13C, BNIP3, SIN3A, RETN, ZNF573, EP400, STRN, DGKA, C1orf162, AUTS2

Column: pcbi.1010761.s009.xlsx-Fib_GEMs-V2488
Genes (18): SOCS2, SGSH, CCNB1, RETREG3, RDH10, MYADM, SERPINB8, PNPLA2, PDS5A, GFOD1, SIN3A, IL4R, TUBGCP2, NTS, B4GALT5, BRD9, PTAFR, CLU

Column: pcbi.1010761.s009.xlsx-Fib_GEMs-V2489
Genes (17): VEZF1, SIN3A, THBS2, SPG11, UNC119, MAML2, ZNF766, MEX3C, DPYSL2, LCOR, RBM45, ENTPD4, ZMYM3, NACC2, SERPINB5, TCEANC, MYO5A

Column: pcbi.1010761.s009.xlsx-Fib_GEMs-V2490
Genes (18): EAF1, TMTC1, GNS, CLEC2D, PGAP1, HDAC4, IL17RA, ITPRID2, CTTN, EXOC1, ZNF121, TNNI2, MGST1, RANBP6, NOL10, DYNC1LI2, MMP10, COP1

Column: pcbi.1010761.s009.xlsx-Fib_GEMs-V2491
Genes (18): RADX, ZNF518B, TMUB2, CSGALNACT2, POLD4, SLC23A2, ZNF480, TMEM191B, RAD51D, AXL, USP9Y, ATXN2, SMAD1, MZF1, ZNF426, CNTNAP3B, XPO4, ARIH2

Column: pcbi.1010761.s009.xlsx-Fib_GEMs-V2492
Genes (18): ATP13A3, ANKRD28, S1PR2, SP2, MBD5, SIRT1, VAMP1, CEP250, ZNF692, NAP1L5, PMEPA1, ZNF865, OMA1, ELF3, CCND2, C2orf76, ARID4A, CRLF3

Column: pcbi.1010761.s009.xlsx-Fib_GEMs-V2493
Genes (18): DNASE1L3, AKAP8, TMEM135, RUNDC1, ZNF570, SPARC, CTSD, CMTR1, CMTR2, HOXB4, NEK7, PDK3, ATP11A, SUZ12, TUBB2B, GHRL, SERPINF1, KCTD20

Column: pcbi.1010761.s009.xlsx-Fib_GEMs-V2494
Genes (18): PIGM, BRWD3, TRIM41, APPL1, ZNF605, FMNL3, HYCC1, CCDC144A, SMAGP, MNMIP1, SCLT1, CCNL2, NUP58, ZNG1E, AGFG2, ABHD3, RND1, TMEM140

Column: pcbi.1010761.s009.xlsx-Fib_GEMs-V2495
Genes (17): PCDH12, ST3GAL1, SYNE3, SGIP1, ARRB1, FHIT, CYP3A5, FBXW11, TBP, EPAS1, UBA1, ZBTB43, IQCN, UBR4, IFFO1, AP1S2, PARP8

Column: pcbi.1010761.s009.xlsx-Fib_GEMs-V2496
Genes (17): TMEM167B, GOLGA8B, MMP11, RBM34, HBB, KCNMA1, ZNF155, PPP1R35, ANTXR2, SLF1, RCAN2, PROSER3, SGIP1, TUBB4B, WARS1, SENP3, ARHGAP29

Column: pcbi.1010761.s009.xlsx-Fib_GEMs-V2497
Genes (17): DYNC2I1, SNX10, ATP2B4, DDI2, ACRBP, TBC1D24, AHI1, CD9, ZNF628, NMB, ACSS2, TRMT10B, ADIRF, ARMCX3, IQCB1, HCFC1, HIPK3

Column: pcbi.1010761.s009.xlsx-Fib_GEMs-V2498
Genes (16): ACOT7, PURA, MGP, ZFP82, NOTCH3, IL1R2, CHM, C1orf56, MAN1C1, FAM221A, SPRY1, MLLT3, SOX4, SETBP1, FCHSD1, NUP58

Column: pcbi.1010761.s009.xlsx-Fib_GEMs-V2499
Genes (16): NNT, CLN8, ALG13, SRRT, COP1, UBR3, ZNF800, ABCA1, KRIT1, EMILIN2, SLC35E2B, SNCA, ZBTB35, PRKAG2, TRIM52, PEX39

Column: pcbi.1010761.s009.xlsx-Fib_GEMs-V2500
Genes (17): S100A13, BMF, FBXL3, RNF6, EXOSC6, ZNG1B, AMT, FASTKD5, PLPP1, NR4A1, CERK, STXBP4, ZNF335, PDGFRL, HIC2, PURA, MEF2D

Column: pcbi.1010761.s009.xlsx-Fib_GEMs-V2501
Genes (18): HENMT1, POLR3E, ZNF397, ANKFY1, KCNG1, HELZ, KYNU, IDE, ECHDC2, CRY1, NOMO3, OPN3, ZNF431, MIB1, CDH23, ACAP3, SRBD1, SUCO

Column: pcbi.1010761.s009.xlsx-Fib_GEMs-V2502
Genes (19): FRMD8, EID3, GRK3, THAP12, MARK2, VPS26B, N4BP1, MCOLN1, ZC3H4, CD200, CAPN7, RUBCN, VWA5A, MIEF1, DENND6B, TRMT1, ZNF441, DAGLB, COL5A2

Column: pcbi.1010761.s009.xlsx-Fib_GEMs-V2503
Genes (19): PRICKLE4, SPRTN, RDH10, ARID4A, FHL1, RUNDC1, DPP8, CLASP1, NOTCH3, AKT3, HMOX1, PPM1K, LRRC8B, RFX5, PRR4, ZZEF1, IQCB1, CDKN1A, SLC25A38

Column: pcbi.1010761.s009.xlsx-Fib_GEMs-V2504
Genes (19): MIGA2, ZFP14, LAMB2, UXS1, LPCAT4, MAP1LC3B2, MRE11, ACSL4, SBSN, SLFN11, HUWE1, GLIPR2, FSCN1, DGLUCY, CALHM6, HHEX, BBS9, FRMD4B, RORA

Column: pcbi.1010761.s009.xlsx-Fib_GEMs-V2505
Genes (16): TGFBI, LYG2, ADAMTS5, FBXO11, EP400, ARMCX4, AKT2, KCTD20, CCL5, BCL9L, ZNF502, SRBD1, ZNF507, USP10, CRTC2, NFKBID

Column: pcbi.1010761.s009.xlsx-Fib_GEMs-V2506
Genes (17): TRIM4, DIRAS3, TASL, JOSD1, PLEKHA1, SLC2A3, RASSF4, SCAPER, MAPK14, COG1, HMBOX1, ZNF652, SP140L, HIVEP2, RELT, FGF7, CDADC1

Column: pcbi.1010761.s009.xlsx-Fib_GEMs-V2507
Genes (17): APOOL, CCL20, RNF24, ULK4, MALL, CACUL1, KLHDC4, ACP6, CARNMT1, KRT14, ARB2A, MLLT10, CXCL8, DNAAF1, DSP, CXorf38, TTC21B

Column: pcbi.1010761.s009.xlsx-Fib_GEMs-V2508
Genes (18): KLHL26, RPGR, SMCO4, IKBKB, MBTPS1, TCP11L2, FEM1A, AGPAT3, REL, PTBP2, FLVCR2, SLC71A2, CENPB, GNAQ, AKAP12, MLYCD, RNF4, RNF6

Column: pcbi.1010761.s009.xlsx-Fib_GEMs-V2509
Genes (18): MT1E, ZNF546, CCDC14, TSC22D1, METRNL, MT1M, HOXD8, L3MBTL3, KIAA1328, IL7R, HCFC1, GOLGA4, SLCO3A1, GJA1, DYNLL2, SETD4, ALPK1, TNS2

Column: pcbi.1010761.s009.xlsx-Fib_GEMs-V2510
Genes (16): SELENOM, ZNF747, SF3A2, AGA, RNF111, NGLY1, CA9, SUSD1, SUGP2, CASP2, NFIL3, CRYZL1, ANKS3, ZBTB11, DPT, KANSL3

Column: pcbi.1010761.s009.xlsx-Fib_GEMs-V2511
Genes (17): RNGTT, TBCCD1, CES2, XPO6, YBEY, ZNF764, ZNF646, CDKN1C, TYK2, KDM2A, DDHD1, IL12RB1, FAM221A, TRMT1, PTPN22, MIGA1, SOS1

Column: pcbi.1010761.s009.xlsx-Fib_GEMs-V2512
Genes (18): LSR, SLC5A3, SC5D, LRRC28, PDE6G, PER1, TPPP3, WDSUB1, ABHD3, TAS2R4, GEM, SLC7A11, GLMN, ANKFY1, SSH1, GNB5, GPX1, PNPT1

Column: pcbi.1010761.s009.xlsx-Fib_GEMs-V2513
Genes (17): ATG14, THAP7, EPC2, GMEB2, DEPP1, MINDY1, PSAP, HUS1B, ZNF680, IL6ST, TIPARP, METTL18, PRKAA1, MIS18BP1, ZC3H7A, RBM41, CNOT9

Column: pcbi.1010761.s009.xlsx-Fib_GEMs-V2514
Genes (17): SOS1, PHF2, SDC4, AGAP9, ABLIM1, N4BP2, TAF6L, WDR27, S100A16, IRAK1, NFATC2, BCL2, TRIM13, C6orf132, TRPS1, IER5L, KDM7A

Column: pcbi.1010761.s009.xlsx-Fib_GEMs-V2515
Genes (15): AGER, RHOQ, CRYAB, ARMC7, SFXN5, ITPRID2, KLHL20, IFI44L, PER1, ZNF182, SLC71A2, HES4, RALGPS2, CPPED1, H2AC20

Column: pcbi.1010761.s009.xlsx-Fib_GEMs-V2516
Genes (17): EXOG, TECPR1, PTCD3, TBC1D25, CYGB, VWA1, TTLL3, PLEKHF2, TCAF2, COQ7, ATXN3, ATXN2, CCL2, ST3GAL2, TSC1, GBA2, SMIM8

Column: pcbi.1010761.s009.xlsx-Fib_GEMs-V2517
Genes (18): PGM2L1, LIPA, ID1, STAT5A, IFFO1, ZNF566, S100A14, VPS41, TUBGCP6, ZSCAN26, BROX, SETD4, ZNF100, IFITM10, BCOR, ATP9B, CYBRD1, CTDP1

Column: pcbi.1010761.s009.xlsx-Fib_GEMs-V2518
Genes (19): STMN3, TRIM35, NBPF19, CPSF7, KLK1, NFX1, TENT4A, LEMD3, FURIN, MBTPS1, LRBA, USP19, NEMP2, NFATC2IP, GOLM2, TBC1D14, VWA5A, FEM1C, PSME4

Column: pcbi.1010761.s009.xlsx-Fib_GEMs-V2519
Genes (18): SGSH, PGAP1, AKT3, CDK5RAP1, PPM1M, IER3, ZDHHC18, RPRD1B, MUC1, PPIP5K2, PHF6, LAT2, DICER1, ZNF134, HOXB2, CBL, C3, MAP3K5

Column: pcbi.1010761.s009.xlsx-Fib_GEMs-V2520
Genes (18): ZNF397, IFIT2, OSTM1, CAAP1, ANKAR, SOCS1, UBXN2A, VMAC, NCALD, CEP120, ZBTB10, TMEM127, HPS1, KIF3A, GABPA, NUDT19, MRPL10, SLC38A12

Column: pcbi.1010761.s009.xlsx-Fib_GEMs-V2521
Genes (15): MIA3, PHF3, ACLY, TAOK1, KSR1, ATXN7L3B, GPR155, EPB42, ICE2, TNXB, CRCP, FCGR3A, PARP10, DHX37, ATP9B

Column: pcbi.1010761.s009.xlsx-Fib_GEMs-V2522
Genes (17): MYCT1, GALNT1, FCGR1A, RECQL, PI4KA, RCAN1, EIF5AL1, MPV17L, MAFB, RAB24, ZNF770, LRIF1, MYO1F, TMTC2, ARMC7, VPS53, SPRTN

Column: pcbi.1010761.s009.xlsx-Fib_GEMs-V2523
Genes (16): SLC2A4RG, CAV1, HTRA1, OSBPL5, HDAC9, POLM, ZRANB1, C10orf95, EMILIN1, DDX39B, WDFY3, ORC4, RUNDC1, ZBED4, ARMCX4, RUFY2

Column: pcbi.1010761.s009.xlsx-Fib_GEMs-V2524
Genes (15): ATG16L2, PRELP, BLTP2, FOXK1, KAT8, KIF13A, PAN3, APCDD1, COL7A1, ARL8B, LRRC37B, FASTKD5, RAI14, SCAMP4, EZH1

Column: pcbi.1010761.s009.xlsx-Fib_GEMs-V2525
Genes (17): C6orf136, MLH3, STIM2, ZFHX3, CPD, DMXL2, SLCO3A1, MAU2, TRIM21, PXK, STARD4, SHROOM4, NCKAP5L, MCM3, CLOCK, KMT5B, RABGAP1

Column: pcbi.1010761.s009.xlsx-Fib_GEMs-V2526
Genes (18): ANKHD1, AXIN1, WWC3, USP53, ARL8B, ZNF516, GABPB2, ACSS1, NBPF11, S100A12, TAGAP, RELCH, PRKD3, IRAK1, PRPF39, CLN3, ARMC5, GPR146

Column: pcbi.1010761.s009.xlsx-Fib_GEMs-V2527
Genes (16): STAM2, REM2, C6orf132, HSD17B7, TMEM161B, ZNF230, ARID2, CTSV, FHL1, CBLL1, MILR1, ABCC10, ABCG1, ARHGEF3, ZNF880, GALT

Column: pcbi.1010761.s009.xlsx-Fib_GEMs-V2528
Genes (18): NEDD9, MARCKS, DUSP5, N4BP2, MR1, ACYP2, MRPL10, EGR1, ZNRF1, INPP5K, FZD10, RAD54L2, CDK13, FASTKD5, VIPR2, PM20D2, E2F3, RELN

Column: pcbi.1010761.s009.xlsx-Fib_GEMs-V2529
Genes (19): H2AC25, CCDC32, TCF20, PSME4, ASB7, CATSPERG, USPL1, ITFG1, PAQR7, CEP290, DRC8, AGFG1, CNST, PCSK1N, SWAP70, AKAP11, MIB1, ZBTB21, ZNF160

Column: pcbi.1010761.s009.xlsx-Fib_GEMs-V2530
Genes (16): ITPRIP, CTCF, FAM8A1, TOX2, ZNF814, KLHL28, FBN1, HTT, TNS2, CWF19L1, KLHL36, TSHZ3, FMOD, B4GALT5, TNFAIP3, TGFA

Column: pcbi.1010761.s009.xlsx-Fib_GEMs-V2531
Genes (17): UBOX5, CCPG1, HSP90AA1, DENND4C, IL6, ZNF518A, CCDC152, TSHZ3, MXI1, ZBTB26, FCHSD2, AHNAK2, SAXO6, EPHB6, USP25, IST1, IRAG1

Column: pcbi.1010761.s009.xlsx-Fib_GEMs-V2532
Genes (18): HGSNAT, STIM1, XRRA1, ZNF28, MBD2, APLNR, OPA1, KLHL24, SFSWAP, TBC1D31, RAMP3, HNMT, DMAC2L, CEP78, SETBP1, SETDB2, KLF5, FAM221A

Column: pcbi.1010761.s009.xlsx-Fib_GEMs-V2533
Genes (15): TAF4, MT1F, CHD3, IST1, WDR11, ACBD4, CASP2, HDAC10, STK38, PUS7L, TFRC, CCNT1, BMI1, PCNX4, YBEY

Column: pcbi.1010761.s009.xlsx-Fib_GEMs-V2534
Genes (17): TRIM8, MAP3K8, CUL2, ZNF845, COL12A1, NDOR1, ZNF92, NAA25, WDR73, RNF41, GGA3, APCDD1, ZFP90, PDPR, DLG1, DMKN, POLL

Column: pcbi.1010761.s009.xlsx-Fib_GEMs-V2535
Genes (18): FCHSD1, SHLD1, RAD9A, KIF13A, PWWP2A, KLHL36, MAFK, RAP1GAP2, ARHGAP27, COG3, TPCN2, TNFRSF1B, TMCO6, CHRNA1, TUBGCP2, MED23, RFX2, KIAA1958

Column: pcbi.1010761.s009.xlsx-Fib_GEMs-V2536
Genes (19): KMT5C, STEAP4, CCL3L3, MMP2, NEK5, PMCH, KLHL12, ZNF282, R3HDM1, TBL1X, LAMB2, FBXO34, IFI30, NUFIP2, BLOC1S3, EAF1, ASTE1, ARHGAP24, PHKA2

Column: pcbi.1010761.s009.xlsx-Fib_GEMs-V2537
Genes (18): ETS2, PABIR2, STXBP5, MAPRE2, ZBTB10, CSGALNACT2, TUT1, WDR37, PPP1R16B, QTMAN, GPX1, FOSB, EGR3, DIABLO, CIART, ZNF275, PLEKHA1, PSEN1

Column: pcbi.1010761.s009.xlsx-Fib_GEMs-V2538
Genes (18): PRMT9, PARP8, CLDN5, RANBP10, CAMK2G, CIART, RFXAP, DHX30, GPD2, SYS1, DGCR6, KIAA0930, SEC24C, BRD3, RNASE1, MKLN1, BRD10, LDLRAD4

Column: pcbi.1010761.s009.xlsx-Fib_GEMs-V2539
Genes (18): SNX30, SMG5, TSPYL2, CLEC14A, TMEM170A, POLR2J2, SOD2, TRIM13, PLEKHF2, ARMCX5, CLMB, PTGR3, ZNF880, PTHLH, DDX51, RHOV, NAF1, ZNF830

Column: pcbi.1010761.s009.xlsx-Fib_GEMs-V2540
Genes (18): MCPH1, HMG20A, PLAU, BCL6, RBM12, NR4A2, ANKRD36B, MCM3AP, NAAA, CXCL3, QSOX1, PDLIM5, ZDHHC2, RIF1, GLUL, MAN2C1, SH3BGRL2, GATAD2A

Column: pcbi.1010761.s009.xlsx-Fib_GEMs-V2541
Genes (18): CAMK2D, DDHD2, RAB2B, DUOX1, SLC25A40, KRT75, KYAT1, POFUT2, TMEM45A, HDAC9, LRRC28, MMP13, ZNF331, CBFA2T2, CAMTA2, ATXN1L, OSGEPL1, TCF7L2

Column: pcbi.1010761.s009.xlsx-Fib_GEMs-V2542
Genes (17): TNF, DZIP3, FOXK2, APOBEC3G, COCH, NFKBIB, PLEKHO2, BAG3, H3C10, OTUD3, H6PD, USP36, OAF, SDR39U1, TRIOBP, ZNF347, ZNF254

Column: pcbi.1010761.s009.xlsx-Fib_GEMs-V2543
Genes (17): VPS45, CENPC, ATXN3, SENP1, CCNT1, MROH1, FOXK1, EFHC1, FXYD1, JAK2, ALS2, N4BP3, PAK1, NUP107, P4HA1, DENND10, PHKG1

Column: pcbi.1010761.s009.xlsx-Fib_GEMs-V2544
Genes (18): SBNO1, VWA1, PRMT2IP, TMEM191C, SLC30A1, DUOX1, TBC1D19, BMP2K, SMNDC1, RNF6, SCAI, PGM2L1, ELL2, LRRC27, WDR59, OXR1, ZNF721, OLFML2B

Column: pcbi.1010761.s009.xlsx-Fib_GEMs-V2545
Genes (15): ABRAXAS1, DDHD2, NXPE3, SBNO1, PTCD3, HMGCS1, PDP2, MAP3K8, LATS1, METTL3, SF3A1, SPN, SPRR2F, CBLB, CALD1

Column: pcbi.1010761.s009.xlsx-Fib_GEMs-V2546
Genes (17): IFFO1, SMNDC1, CITED2, WDR37, NNT, CLEC16A, ATP2B4, KDM6A, TULP4, PTGIR, TIPE1, CTSD, DKK3, GCLM, CLDN10, ZNF394, DGKH

Column: pcbi.1010761.s009.xlsx-Fib_GEMs-V2547
Genes (18): MLYCD, ABHD2, TSC22D2, RNF220, SLC18B1, NECTIN4, PDE12, ANKRD42, RC3H1, ITGB8, PRRC2B, SLC49A3, ZNF181, DIS3L2, GALT, ZYG11B, LY6G5C, RND3

Column: pcbi.1010761.s009.xlsx-Fib_GEMs-V2548
Genes (16): ZNF431, VWF, THAP7, ZNF84, ANKRD27, PI3, CCL5, NXF1, ZNF524, RNF169, SPEN, TUBB2A, HEATR5B, LAPTM4A, NAA30, DMXL2

Column: pcbi.1010761.s009.xlsx-Fib_GEMs-V2549
Genes (18): ANAPC1, ZNF570, KLF7, TRAF6, AXL, CCL19, MT1X, SP2, H2AZ1, UBE4B, TOM1, RAB3GAP1, ZNF236, GBP5, FNIP2, ZDHHC18, LPIN2, TULP4

Column: pcbi.1010761.s009.xlsx-Fib_GEMs-V2550
Genes (17): BBS2, STK11, CDKN2AIP, SPON1, SNRNP48, TLE3, TCIM, RPS6KB1, TPM1, SOCS2, ADNP, TMEM100, SUCO, ZNF267, CD1C, SYNC, SLC16A4

Column: pcbi.1010761.s009.xlsx-Fib_GEMs-V2551
Genes (19): DEPP1, COP1, ARHGEF40, PATL2, ZHX2, ZCWPW1, AP2B1, MYLIP, TRIM4, RRM2, AKT2, ETV1, AMDHD2, BRD3, METTL4, HCAR2, BBIP1, SYNE2, MATN2

Column: pcbi.1010761.s009.xlsx-Fib_GEMs-V2552
Genes (17): TTC7A, HYCC2, ATF5, TEPSIN, LENG1, STXBP3, DIP2B, CHD8, MICB, ZBTB40, MMP3, RFX5, EGR1, STK32C, RAB5B, NABP1, TATDN2

Column: pcbi.1010761.s009.xlsx-Fib_GEMs-V2553
Genes (17): ARHGAP26, LRRC8B, PTP4A3, NCOA3, UBA7, ZBTB11, ZNF641, AARSD1, TMEM131, AMDHD2, UPP1, ABHD10, OMA1, CNOT9, RBP5, EXOG, LDLRAP1

Column: pcbi.1010761.s009.xlsx-Fib_GEMs-V2554
Genes (14): DENND10, CGAS, SEMA3A, PCYT1A, BCL9L, LYPLAL1, GNS, SH3YL1, CAAP1, UBE2V1, DLEU7, TBCD, MCM3, DENND4C

Column: pcbi.1010761.s009.xlsx-Fib_GEMs-V2555
Genes (17): BRWD3, NICN1, TDRD3, HRH2, ZNF518A, GLIPR2, TSPAN32, CMC1, AKNA, HPS1, FBXL4, TRIM52, FBXL3, PROX1, NAAA, ITPR1, AFF1

Column: pcbi.1010761.s009.xlsx-Fib_GEMs-V2556
Genes (18): DUSP2, KLHL21, TRIM21, DENND4B, C1QC, TFDP2, IREB2, NBN, XAB2, COQ10A, STC1, TRIP12, SMAD3, F3, NXPE3, GPR162, DDIT3, CSF1R
